Source: Rummagene, which extracts columns of genes from supplementary tables. Genes are given as human symbols even where the study used another organism, and not in the table's order.

Genes (412): HIF1A KCTD5 MAPKAPK2 HSPA6 GINM1 OTUD1 MYADM HNRNPUL1 CSRNP1 ING1 PI4K2A ANAPC7 CIITA DUSP1 GIMAP1-GIMAP5 SNRPC LPAR2 TRIM34 ARHGAP25 SLC71A1 GTF3A RAP2C TMEM167B ABCD4 SRGN DCAF8 EDC3 EHD4 NRIP1 CSGALNACT2 NHERF1 NBR1 SLFN5 SBDS DNTTIP2 JOSD1 CCL3L3 MS4A14 ZBTB43 CWC25 RPS6KC1 ETF1 DNAJC25 YBX1 INAFM2 EREG EAF1 HSPH1 TBC1D7 IDI1 LONRF3 CREBRF RNASEL TTC9C JMJD6 KLF10 DAPP1 GIMAP4 MAPK6 ARRDC3 CPEB2 CXCL8 THBS1 FAM13A USP7 BCAT1 MSANTD4 SGK1 HLA-DOA ID2 CX3CR1 CASP10 NLRC4 UBXN6 CDKN1A EIF5 TMEM144 XAF1 ANKRD49 SH2D3C ARHGAP9 RIPK2 KLF6 RAD23B PDZD8 TIMM13 GIMAP7 RARS1 POLA2 ZNF217 ZSCAN9 PHLDA1 ZNF394 RNF8 CD44 GABBR1 PER2 HSPBAP1 DNAJC7 GTF2E1 DNAJB6 MAT2A TXNDC11 ARPC5L B3GNT5 PROK2 NFKBIA GNA13 RUNX3 DUSP5 FCAR EMC3 PIGM TMEM170B TRIM25 FCGR3B AKIRIN2 SNX11 SLC2A14 TTI1 ATM IL1RAP FPGT DNAJC2 USP36 NINJ1 NFIL3 UAP1 TARS2 EGR1 BRPF1 CCNL1 NDUFAF1 CLK1 VAV3 SIGLEC9 NUDT21 RIT1 LFNG IFIT1 ZNF710 EIF3L MTNAP1 IFIT3 KBTBD2 RBM5 COG7 P2RX7 CTNNB1 PMP22 WSB1 CSTF1 RIOK3 CD69 BPNT1 NDUFAF2 ZFP36 KPNA6 LUC7L3 TGFBRAP1 KLF4 TRMT6 CNIH1 UTP6 CCDC59 BRIX1 ATF4 COQ10B SIRAL1 KCTD7 DYNLT4 ZBTB10 FMNL3 CCNY BTN2A2 MRPL50 DPYD EGR3 MAML1 PPP6C PARP14 PYROXD1 IL1B NUP58 FOXO1 DYRK1A HBA2 SMIM18 PIGA RBBP6 NFE2 PPP1R15A TMEM60 ZNF438 RGPD8 KLF3 EXOSC3 SELENOK INSIG1 CPEB4 OBI1 POLR1F BLZF1 NR1D2 PPIF TSPYL2 C14orf119 SNAPC3 TOB1 ILF2 NOP58 FBP1 ZNF350 RAB5A SLFN11 MTMR6 PDK4 ADCY7 HBA1 STRAP THAP6 ACVR1 TRA2B CETN3 STRADA NAMPT UBA2 TNFRSF12A UBE2Q2 MAP1LC3B SLC2A3 PTP4A1 EXPH5 MYLIP PTPMT1 DDX42 FAM204A ZNF552 ZNF43 CCM2 MCL1 HBEGF GBP2 CXCR4 BTG2 PPP1R2 ANP32E PRC1 C1D MRFAP1L1 PHF14 YPEL5 KIAA0232 B3GNT2 ATF3 UFM1 CASP3 MARVELD1 COIL NABP1 MBIP RASGEF1B NR4A2 SLC25A33 TTC39C PTGS2 AZIN1 SELENOW AIM2 ARFGAP3 TVP23C SLC25A36 AVIL RELL1 BCL2A1 HAL TRAFD1 HDIP1 TMEM80 KLF5 FCGR3A KLHL15 RNF111 TNFAIP3 ZNF92 MAPRE2 TNFSF10 ELF1 RFLNB GIMAP6 RIGI MID1IP1 FPR2 CFL2 EPSTI1 PTS NABP2 ETFRF1 TRAPPC6B AHR PLAA ZCCHC8 HSPA1A FGD4 MAPRE1 PRNP NADK CDC42EP2 RBM7 IFIT2 ARRDC5 KDM3A CLEC2D IDS ZNF780A WDR33 MPHOSPH8 USF3 IRF2BP2 HSPA5 TMEM70 SNAI1 HSPA1B BHLHE40 TGFBR1 LEO1 RNF139 TATDN1 TNF LRRC8C TRIP11 MEX3C CD83 ZNF740 TBCK BNIP2 UMPS MAP3K8 ALAD CD53 PHACTR1 PLEKHF2 MAFB MX2 CDC34 SH3D19 ARL8A KCNA3 SAMD9L MX1 SCYL3 TNFRSF1A MEF2D SLAMF7 ETS2 RSBN1L RHBDF2 OLFM1 ID1 TRIB1 SF1 LARP4B MED30 TRMT13 CMKLR1 SOCS6 GPCPD1 GTF3C6 HBB HAPSTR1 HMGB3 RNPC3 CARD6 GIMAP8 H3-3B GBP5 XPC MOAP1 HNMT NLRP3 ZC3H15 PPP1R10 IFI16 RBBP5 TRIM21 CEP152 OAS1 SLC7A5 IER3IP1 SEC31A PARP9 OSGIN2 RBM8A TREM1 RAB3GAP2 WTAP RPL22L1 LAPTM4A CCR2 UBE2G2 GABARAPL1 RGCC SAMD9 GBP1 COPS2 VPS13B DDIT3 RIPOR2 RCL1 PLAUR FOSL1 GPR183
Column: CTI2-9-e1108-s006.xlsx-DEG_HD_vs_Patients_Fig5b-gene
Caption: comparing patient versus HD monocytes, and obtained 421 differentially expressed genes (DEGs) (Supplementary table **3**)  Click here for additional data file

Genes (99): IL1B PPP1R15A EXOSC3 GIMAP1-GIMAP5 TGFBRAP1 OBI1 RNF111 SLC25A33 NFE2 CXCL8 PMP22 CCDC59 EGR1 RIGI PYROXD1 PTS NFIL3 SLC2A14 KLHL15 EDC3 EREG COQ10B SH2D3C RASGEF1B FCAR GIMAP8 RNF8 YBX1 GBP5 DDIT3 MAPK6 NLRC4 TRMT6 ZNF780A GPR183 MTNAP1 TRIB1 NR1D2 IFIT3 POLR1F PDK4 EAF1 CCL3L3 ARHGAP25 NABP1 MPHOSPH8 CFL2 CCR2 TGFBR1 CD69 CSRNP1 PRC1 ID1 DYNLT4 DNAJC2 RBM7 SLC2A3 TBC1D7 PLAUR KBTBD2 SBDS PROK2 BHLHE40 TMEM60 ZBTB10 HDIP1 CD83 TMEM170B PDZD8 MX1 ETF1 TNFRSF12A FOSL1 STRADA PLEKHF2 SAMD9L AZIN1 CMKLR1 GABARAPL1 RGCC PTGS2 ID2 GIMAP7 ZBTB43 PI4K2A KLF5 CD53 IRF2BP2 HBEGF MAFB CDKN1A PPP1R10 ZNF217 ATF3 RNF139 FCGR3B NAMPT OSGIN2 SGK1
Column: CTI2-9-e1108-s006.xlsx-Top_100_genes_Fig5d-gene
Caption: comparing patient versus HD monocytes, and obtained 421 differentially expressed genes (DEGs) (Supplementary table **3**)  Click here for additional data file

Genes (269): DAPP1 OSGIN2 MX2 EREG RNF139 GTF2E1 ABRAXAS2 SIGLEC1 AZIN1 PPP1R15A PPP6C PDK4 BTN2A2 WSB1 IFI16 GBP2 KPNA6 GRPEL1 JUNB CCL3L3 TRMT6 JMJD6 ZNF438 WBP11 ETS2 TBCK IRS2 LAP3 PPP2R2A ID2 GABARAPL1 PARP12 ARL4C ZNF420 KLF10 SGK1 ZC3H15 C14orf119 NLRC4 CD38 FAM13A INTS5 MIDN RPL22L1 FCGR3B HNRNPUL1 TRAFD1 NABP1 IFITM1 LY6E NUDT21 TNFAIP1 WDR74 SH2D3C IER3 HBEGF IFIT3 IFITM3 CD69 DNAJC3 CLEC2D RELL1 SLC2A3 GBP1 RSAD2 MAP1LC3B KLHL15 CXCL8 GNA12 FOSL1 MYOF KLF6 PLEKHF2 MRPL50 CD53 PARP14 NLRP3 FCGR3A HSPBAP1 CSRNP1 DDIT3 TNFRSF12A PRNP TOB1 IFIT1 IFI27 STX4 ZBTB43 SNAI1 NAA16 XAF1 RIPOR2 KLF4 CMPK2 NFIL3 UBE2E3 MX1 SLC25A36 IL1B STARD3 KLF5 GIMAP7 UQCC1 MEX3C ZNF43 FGD4 PTGS2 NCF1 RNF103 OAS1 GNA13 MAFB NR4A2 INAFM2 DDX60 MAPK6 SLC25A33 HBA2 CKAP4 SNAPC3 TTI1 HSPA1B MT2A STAT1 CNIH1 SBDS NEXN BTG2 ZNF217 ETF1 HERC5 RAD23B DPYD HLA-DOA DNTTIP2 CIITA MED30 HAPSTR1 MS4A7 HSPA6 TREM1 PYROXD1 TNFSF10 PARP11 TRA2B EDC3 THBS1 GPR183 ZFP36 DUSP1 CEP104 CUL1 TGFBR1 RPS6KC1 TAP1 ILF2 WHAMM HSPH1 TRIB1 PLAC8 SAMD9L LAPTM4A KATNIP PPP1R15B RFLNB PTS AHR TNFRSF1A GPR155 LFNG HDIP1 G0S2 ZNF780A CCNL1 HBA1 PPP1R10 AVL9 SAMD9 BRPF1 SLFN5 BNIP2 CCM2 CISH MCL1 GBP5 CMKLR1 ZNF230 RBM7 RCL1 ID1 MYLIP ZNF638 HNMT ISG15 TMEM60 EAF1 OBI1 RSBN1L TMEM170B AIM2 PLAUR YBX1 ETFRF1 TARS2 GOPC COG7 HSPA8 SRGN CDKN1A IFIT2 MRTFA SLC2A14 MOAP1 PROK2 IRF2BP2 NR1D2 UTP6 ARL4A PMP22 BHLHE40 WDR33 PI4K2A NFKBIA FCAR GIMAP8 SMPD4 TTC9C ATF4 MSANTD4 DTX3L ARHGAP25 GIMAP1-GIMAP5 MS4A14 TRIM21 USF3 EPSTI1 CD83 ALYREF TRMT13 SRSF6 BCAT1 METRNL MAT2B IFI44L CCR2 TUBB4B SLAMF7 DYNLT4 HIF1A NFE2 EGR1 RNF213 PSENEN TSPYL2 FMNL3 OTUD1 RAP2C TCN2 CX3CR1 CXCL16 PTP4A1 B3GNT2 PAG1 B3GNT5 PARP9 DNAJC25 NAMPT RGCC CCDC59
Column: CTI2-9-e1108-s007.xlsx-DEG_HD_x_Sensitive_Fig6d-gene
Caption: was thus attributed to the up‐regulation of genes including XAF1, RASD2, MX1, IFIT2, IFIT3, IFI**4**  Click here for additional data file

Genes (409): STX11 PSMD11 ZNF710 DUSP5 COX5B AKAP8L WDR45B CD69 CCDC59 DPYD NLRP3 NDUFAF2 NUDT21 DDB1 IRF2BP2 BPNT1 TTC9C PPP1R15A UBAP1 TSPYL2 FBL SLC25A5 CSTF1 TBC1D7 TNFRSF1A CCR2 TRMT6 UBA2 EXOSC7 ZBTB43 TRAFD1 FBXL3 TYMP HSPA1B RPS6KC1 RHBDF2 GET4 RAB5A CDC42EP2 RPGR PPIL2 PPP1R10 AHR EBP SGK1 SERTAD3 PHF14 TMEM170B ID2 USP7 SELENOK RAB21 MAPK6 ZNF217 ZNF92 MRPL14 PTTG1 EXOSC9 SENP5 NFIL3 NIPAL2 PFDN4 DYRK1A ANP32E TBC1D12 GIMAP6 CDKN1A DYNLT4 CXCL8 TAB2 GIMAP7 TAF9 RPF1 PPRC1 SLC7A5 PRIMPOL UBE2Q2 RNF111 ZNF394 EIF4H PPP1R2 SUCLG2 CMKLR1 FYTTD1 STK17B PLAUR TSPAN14 EREG HSPA1A VPS13B USP36 THRA RNF138 NSMCE2 MFSD6 MTNAP1 JMJD6 SBDS HIF1A MATR3 PDZD8 PRNP EIF5 CCNL1 RBM7 SDHB ID1 MAFB ZNF350 ZFX ULK1 NDUFS5 ANKRD49 CSNK1G3 NXF1 ARHGAP21 POLR1D DDIT3 GATB CLEC5A MBIP TNF SLC2A14 SNUPN NRIP1 MTDH PLAA ZNF740 DTX4 CCL3L3 TRIB1 RNPC3 TGFBR1 CFAP68 GNA13 TRAPPC6B THOC7 TMEM138 CRK RSRP1 DLAT TBK1 PPIF LPAR2 RNF139 RNMT ETS2 ELOC PLEKHB2 OSGIN2 GLO1 BTN2A2 RNF121 HAL SPPL3 COPS3 KIAA1191 MAML1 BRPF1 DOCK4 PCGF5 TUBA1A RBM14 IL1B EIF3L UBE2J2 FMR1 PAPOLA SMPDL3A CXCR4 PTPMT1 MVB12B MCL1 WTAP NLRC4 IL1RAP BRAF BCL2A1 EEF1E1 RAB20 C2CD5 IFFO2 KCTD7 TOB1 PDK2 RAD23B CETN2 COPB2 ESYT2 UTP6 SLC71A1 FOSL1 TXNDC11 ATF3 TMEM60 MYLIP ATP6V1D KCNA3 RNF8 HMGN3 ARFGAP3 YBX1 ZNF644 PXN DNAJC2 CSGALNACT2 DENND2D SREK1 RBBP5 CTNNB1 CD44 GOLGA1 STRADA IDS UHRF2 PMP22 KLHL15 TBC1D9B BHLHE40 FAM204A NBR1 KPNA6 MAPKAPK2 ZNF267 TTLL3 NABP1 GPR183 ARHGAP9 COPS2 PLEKHF2 PYROXD1 UFM1 GZF1 GLA GFOD2 RBM8A IFI16 CD83 MPHOSPH8 KBTBD2 CPNE3 RELL1 TOMM20 OBI1 ARHGAP25 MYADM HBB ABCD4 ZFAND2B PCNT HNMT RPS9 SLFN5 LAMP1 RAP2C TIMM13 CCDC174 TENT5A BAG6 DNTTIP2 RFC1 MS4A14 CBR1 KLF6 CDC26 RARS1 MAP3K8 U2AF1 RIPK2 DTD1 HDIP1 ING1 PI4K2A CREBRF PEBP1 RUNX3 TNFRSF10C GABARAPL1 WASHC4 MKNK1 PTGS2 PRRG4 ILF2 H3-3B SLC25A36 NDUFA6 ZNF593 MAPRE1 KCNK6 RPL22L1 SLFN11 PHF8 GIMAP8 SCYL3 GPI CSRNP1 RASGEF1B RSBN1L DCTN2 MARVELD1 CASP3 TMEM87A HSPH1 SORD PYGL HBEGF MAT2A TGFBRAP1 CLSTN3 UBE2G2 TRIT1 TRA2A TCP1 CD53 MEN1 PTP4A1 NR1D2 RASSF1 FPR2 UGGT1 RBBP6 ZC3H15 BCAT1 DNAJC7 NAMPT HSPA6 COQ10B NDUFA9 TUBB IDI1 EGR1 SMIM19 RNF19B UBXN6 KIAA1143 ATF4 SLC25A33 ABRAXAS1 SEC31A PTS ANKRA2 FEM1C IK CLK1 COQ5 RIPOR2 ETFRF1 TUBA1B GIMAP1-GIMAP5 S1PR2 MED30 MEF2D TNFRSF12A ANP32B LNPK RGCC SH2D3C WSB1 NFE2 PDK4 GABBR1 ZCCHC8 DCAF8 KLF5 CD59 PPP2R5E GPR162 YTHDF3 MRPS15 LRRC8C ARRDC3 XPC APOA2 EAF1 DISP1 DAP SLC2A3 AZIN1 TEC SPATA20 EXOSC3 PAK1IP1 RLF FCAR ATM PLPPR2 EZR SMIM18 KLF3 TNFAIP3 HERPUD1 GTF3A INSIG1 SIGLEC9 KLF10 PPTC7 CCNY ZFP36 MTMR6 TWF1 MOAP1 TRIM25 ATL3 SIK2 SAP18 ETF1 ZNF780A CCDC186 CHM
Column: CTI2-9-e1108-s007.xlsx-DEG_HD_x_Refractory_Fig6d-gene
Caption: was thus attributed to the up‐regulation of genes including XAF1, RASD2, MX1, IFIT2, IFIT3, IFI**4**  Click here for additional data file

Genes (15): IFIT3 S1PR2 PFKL LAP3 TOMM34 PSENEN MR1 RPGR PPRC1 ANKRA2 AGO3 EPSTI1 KLHL18 IFITM1 PLPPR2
Column: CTI2-9-e1108-s007.xlsx-DEG_Sens_x_Refract_Fig6e-gene
Caption: was thus attributed to the up‐regulation of genes including XAF1, RASD2, MX1, IFIT2, IFIT3, IFI**4**  Click here for additional data file

Genes (27): GLRX2 SPA17 MR1 PARP9 RNF34 AIDA SAMD9L TOMM34 CD274 LAP3 VAMP1 PFKL ZNF394 GPATCH8 TMEM267 S1PR2 RBM14 CFAP68 RSAD2 ANKRA2 EPM2A CEP104 GPI PPRC1 RPGR PARP14 TBC1D9B
Column: CTI2-9-e1108-s008.xlsx-Feuil1-Supplementary_Table_5_-_Table_of_sensitive_and_refractory
Caption: thus attributed to the up‐regulation of genes including XAF1, RASD2, MX1, IFIT2, IFIT3, IFI44, DDX**5**  Click here for additional data file

Genes (19): MAP4K4 GSTM4 PTGS2 PLPPR2 ZNF738 AGO3 ZNF32 CDH24 TBC1D25 KCNK5 PLA1A CCDC136 MIEF2 ZNF548 AKAP8L ODF1 SMPD4 TGOLN2 TNFRSF10C
Column: CTI2-9-e1108-s008.xlsx-Feuil1-Unnamed_1
Caption: thus attributed to the up‐regulation of genes including XAF1, RASD2, MX1, IFIT2, IFIT3, IFI44, DDX**5**  Click here for additional data file

Paper: PMC7017151
